Gene lists read by software from the paper's tables and supplementary files (Rummagene). Names were converted to human gene symbols, whatever the organism studied; row order is not kept.

Genes (19): ABCE1, ANKZF1, ASCC1, ASCC2, ASCC3, EDF1, GIGYF2, HBS1L, KLHDC10, LTN1, MAP3K20, MKRN1, NEMF, PELO, RACK1, RCHY1, VCP, XRN1, ZNF598
Column: elife-99438.nxml-Table_1-Gene

Genes (20): ABCE1, ANKZF1, ASCC1, ASCC2, ASCC3, EDF1, GIGYF2, GSC, HBS1L, KLHDC10, LTN1, MAP3K20, MKRN1, NEMF, PELO, RACK1, RCHY1, VCP, XRN1, ZNF598
Column: elife-99438-fig1-data3.xlsx-Figure_1-Unnamed_1

Paper: PMC12854676
